Paper: PMC5777738
Gene lists read by software from the paper's tables and supplementary files (Rummagene). Names were converted to human gene symbols, whatever the organism studied; row order is not kept.

Column: oncotarget-08-114856-s002.xlsx-MCF10A-Unnamed_1
Caption: PP242 alone (Supplementary Figure 3). Genes transcriptionally deregulated in each condition are listed in **Supplementary Table 1**
Genes (531): ABRACL, ACOX2, ACP1, ADA, ADAMTS1, ADAMTS15, ADAMTS5, ADSL, AHCY, AHR, AK1, AKAP12, ALG3, ALG5, ALOXE3, AMIGO3, ANGPTL6, AP2S1, APEX1, APRT, ARHGAP30, ARID4A, ARL2, ARRDC3, ASS1, ATP23, ATP5F1C, ATP5F1D, ATP5MC1, ATP5MC2, ATP5ME, ATP5MF, ATP5MG, ATP5MJ, ATP5PD, ATP5PO, AUNIP, AVEN, BACH2, BIK, BMP2, BNIP1, BSCL2, BTBD8, BTF3, C11orf98, C18orf21, C19orf53, C1orf53, C6orf136, C8orf34, CALHM5, CAPSL, CASP14, CCDC107, CCDC28B, CCNB1IP1, CCNG1, CCNI, CCNQ, CD109, CDH16, CDK5R2, CDT1, CENPS-CORT, CFL2, CGA, CHCHD10, CHCHD3, CHCHD5, CHCHD6, CHM, CHP1, CIBAR1, CIRBP, CLNS1A, CLTA, CLTRN, CNBD2, CNIH1, CNN2, COL5A3, COL7A1, COMMD3-BMI1, COPS2, COQ4, COX4I1, COX5A, COX5B, COX6B1, COX7A2L, COX7B, COX7C, COXFA4, CPAMD8, CRTAP, CSKMT, CSNK2B, CSTA, CTR9, CTSH, CWC15, CYP26B1, DBNDD2, DNLZ, DPH5, DSG2, DYRK1B, EBF1, EBPL, ECE2, EEF1A1, EEF1B2, EEF1D, EEF1G, EEF2, EFEMP2, EGLN3, EIF2A, EIF2D, EIF2S3, EIF2S3B, EIF3E, EIF3F, EIF3G, EIF3H, EIF3I, EIF3K, EIF3L, EIF3M, EIF4A1, ELOB, EMD, EPHA4, EXOSC1, FABP5, FAM162A, FAU, FBL, FN1, FOSB, FOXQ1, FRRS1, FST, FXYD5, GAL3ST4, GAMT, GCNT3, GCSH, GDI2, GFER, GFUS, GGCT, GIMAP2, GLRX, GLRX3, GLS, GMDS, GMPS, GPC2, GPR155, GPR55, GPS1, GRHPR, GSDMC, GSTK1, GTF3A, GTPBP8, GYG1, H2AC19, H2BC15, H4C16, HADH, HAUS1, HCN2, HES1, HHIPL2, HIGD2A, HINT1, HINT2, HMGA1, HMGCS1, HNRNPA1, HNRNPDL, HSPA13, HSPA8, HYKK, ICAM5, IFFO1, IFT22, IKZF2, IL17D, IL18, IL1A, IL2RG, IL32, IL33R, IMPDH2, ISG15, ITGB3BP, JAG1, KARS1, KDELR1, KDELR2, KDR, KGD4, KRTCAP2, LAMB2, LDHB, LIAS, LILRB3, LIN7B, LRRK2, LSM2, LYPD1, LYRM4, MAMDC4, MARK4, MAST4, MCTS1, METTL27, MIDN, MLX, MND1, MPST, MPV17L2, MRPL11, MRPL12, MRPL17, MRPL21, MRPL23, MRPL32, MRPL34, MRPL36, MRPL37, MRPL40, MRPL41, MRPL52, MRPL9, MRPS15, MRPS18A, MRPS21, MRPS24, MRPS33, MRRF, MST1, MTA1, MTCH2, MTHFD2, MYG1, MYH9, NAA10, NABP2, NACA, NAP1L1, NDNF, NDUFA3, NDUFA6, NDUFA7, NDUFAF2, NDUFB1, NDUFB10, NDUFB11, NDUFB3, NDUFB4, NDUFB9, NDUFS5, NDUFS6, NDUFS8, NDUFV2, NFU1, NIM1K, NLRP10, NME1, NME2, NMU, NOB1, NOPCHAP1, NPC2, NPM1, NPM3, NR4A2, NSA2, NSMCE2, NUDT1, OLA1, OR4N2, ORMDL2, OXA1L, PABPC4, PAM16, PARK7, PCBD1, PCBP2, PCDHAC2, PCDHB12, PCDHB14, PCDHGA11, PCGF2, PCLAF, PCSK1, PDCD2L, PEX39, PFDN2, PFDN4, PFDN5, PGLS, PHB2, PHF5A, PIERCE1, PIERCE2, PIN4, PINX1, PIR, PJA2, PLPP4, PNPLA4, POLR1E, POLR2A, POU2F3, PPA1, PPAN-P2RY11, PPARG, PPIH, PPP1CC, PQBP1, PRAF2, PRDX6, PROCR, PRR3, PRSS35, PSMA2, PSMB7, PSME2, PSMG1, PSMG2, PTGIR, PTGS2, PTMA, PTPN2, PTPRH, PTPRN, PUS3, RAB13, RAB4A, RABGGTB, RACK1, RASSF2, RASSF6, RBIS, RBM3, RBMX, RBPMS2, REC8, RGPD5, RGS10, RHOD, RNASEH2B, RNASEL, RPL10, RPL10A, RPL11, RPL12, RPL13, RPL13A, RPL14, RPL15, RPL17, RPL18, RPL18A, RPL19, RPL21, RPL22, RPL22L1, RPL23, RPL23A, RPL24, RPL26, RPL26L1, RPL27, RPL27A, RPL28, RPL29, RPL3, RPL30, RPL31, RPL32, RPL34, RPL35, RPL35A, RPL36, RPL36A, RPL36AL, RPL37, RPL37A, RPL38, RPL39, RPL4, RPL5, RPL6, RPL7, RPL7A, RPL8, RPL9, RPLP0, RPLP1, RPLP2, RPP25L, RPS10, RPS11, RPS12, RPS13, RPS14, RPS15, RPS15A, RPS16, RPS17, RPS18, RPS19, RPS2, RPS20, RPS21, RPS23, RPS24, RPS25, RPS26, RPS27, RPS27A, RPS28, RPS29, RPS3, RPS3A, RPS4X, RPS5, RPS6, RPS7, RPS8, RPS9, RPSA, RRBP1, RTRAF, RWDD1, RWDD2B, S100P, SAA1, SAA2, SAMD9, SARM1, SCHIP1, SEC11A, SEC11C, SEC61B, SELENOK, SERINC2, SERPINB2, SETD9, SF3B5, SFXN4, SIK1, SLC25A3, SLC25A5, SLC25A6, SLC26A8, SLC28A1, SLC2A4RG, SLC35B1, SLC52A3, SLIRP, SLPI, SLX9, SMIM26, SMPD2, SNAPC5, SNRPD2, SNRPE, SNRPF, SNU13, SNX5, SPECC1, SPX, SRA1, SRM, SSR3, SSR4, ST13, SUMO2, SURF2, TAF10, TATDN1, TBCA, TFRC, TKT, TMEM126A, TMEM147, TMEM238, TMEM256, TMEM37, TNFSF12-TNFSF13, TOMM20, TOMM6, TPGS1, TPM2, TPRKB, TPT1, TRAF7, TRANK1, TRMT112, TSPAN33, TUBG1, TXNL1, UBA52, UBE2L3, UBE2V1, UBE3D, UBTD1, UBXN1, UCHL3, UFC1, UFD1, UQCR10, UQCRB, URM1, VCF2, WASHC4, YBX1, YBX3, ZDHHC24, ZNF365, ZNF483, ZNF490, ZNRD2

Column: oncotarget-08-114856-s002.xlsx-MCF10A-Unnamed_10
Caption: PP242 alone (Supplementary Figure 3). Genes transcriptionally deregulated in each condition are listed in **Supplementary Table 1**
Genes (59): ACOX2, APBB3, ARHGAP30, ARRDC3, BEST2, BIK, CALB1, CAPS, CAPSL, CASP14, CCDC74B, CDH16, CDH18, CDK5R2, COL13A1, CRABP2, DENND6B, DEPP1, DPYSL2, EGLN3, FOXH1, GAL3ST4, GCNT3, GLS2, GSDMC, H4C8, HES2, HS6ST3, HYKK, ICAM5, IL1A, IL2RG, KRT6C, LYPD1, MXI1, NDNF, NIM1K, OSCAR, PCSK1, PPP1R3C, PRSS35, PRSS36, PSORS1C1, PTPRH, PTPRN, RASSF2, RASSF4, RGPD5, ROPN1L, SCHIP1, SERPINB2, SLC26A8, SLC28A1, SLC52A3, SLC7A8, SPX, TH, TMEM45A, WFDC3

Column: oncotarget-08-114856-s002.xlsx-MCF10A-Unnamed_19
Caption: PP242 alone (Supplementary Figure 3). Genes transcriptionally deregulated in each condition are listed in **Supplementary Table 1**
Genes (112): ADAP1, ADRA2C, AKAP12, APLN, ARSI, ATP5MC2, BDKRB1, CHP1, CIART, CRTAP, DPYD, EBF1, EEF1A1, FN1, FSBP, GMFG, HCN2, HOXC5, IFT172, IL2RG, KDM5B, KIF4A, LILRB3, LTBP1, MPV17L2, MRPL36, MYH9, NME2, NSA2, OR4N2, PABPC4, PCLAF, PCSK1, PFDN5, PIK3C3, RAB13, RACK1, RGS10, RPL10, RPL10A, RPL11, RPL12, RPL13, RPL13A, RPL14, RPL17, RPL18, RPL18A, RPL21, RPL22, RPL22L1, RPL23, RPL24, RPL26, RPL27, RPL27A, RPL28, RPL29, RPL30, RPL31, RPL32, RPL34, RPL35A, RPL36, RPL36A, RPL37, RPL37A, RPL39, RPL7, RPL7A, RPL9, RPLP0, RPLP2, RPS10, RPS11, RPS13, RPS15A, RPS16, RPS17, RPS18, RPS19, RPS2, RPS20, RPS23, RPS24, RPS25, RPS26, RPS27A, RPS3, RPS3A, RPS4X, RPS5, RPS6, RPS7, RPS8, RPS9, SCHIP1, SERINC1, SERPINB2, SIRPA, SLC25A6, SLC52A3, SMARCA1, SYT7, TMEM37, TNFSF12-TNFSF13, TOP2A, TPT1, UBA52, UBALD2, UQCRB, YBX1

Column: oncotarget-08-114856-s002.xlsx-MDA-MB-231-Unnamed_1
Caption: PP242 alone (Supplementary Figure 3). Genes transcriptionally deregulated in each condition are listed in **Supplementary Table 1**
Genes (299): ACAP1, ACER2, ACOX2, ACVR1C, ADAMTSL3, AFP, AHCY, ALKBH7, AMY2B, ATF7IP2, ATP5F1D, ATP5MC2, ATP5MJ, ATP5PD, BBLN, BHLHE41, BIN1, BRD10, BTF3, C16orf46, C19orf33, C1QTNF2, CAMLG, CCDC85A, CCNB1IP1, CCNI, CCNQ, CD68, CDT1, CENPS-CORT, CFAP20DC, CFAP96, CHMP4C, CHP1, CIART, CIRBP, CLDN15, CMBL, CNIH1, CNN2, COA3, COX4I1, COX5A, COX6A1, COX7A2L, CRTAP, CSKMT, CYP27C1, DACT3, DEPP1, DNAAF19, DNAAF4, DNAH11, DNASE1, DOK3, DPH5, EEF1A1, EEF1B2, EEF1D, EEF1G, EEF2, EIF2S3, EIF3E, EIF3F, EIF3G, EIF3H, EIF3K, EIF3L, EIF4EBP1, ELOB, ELOF1, EPHA7, ERGIC3, FAM13C, FAM149A, FAM187A, FAU, FBXL8, FTH1, FXYD5, GADD45G, GAMT, GAPDH, GCSH, GGN, GJB3, GOLGA8G, GPR146, GSTM1, GSTP1, H2AC19, H4C14, H4C15, HCN3, HNRNPA1, HOXC5, HSD17B8, HSPA8, ID2, ID3, IFI30, IMPDH2, INHA, ITGB3, KCTD16, LRRIQ3, LRTOMT, LY75, LYST, MAFB, MANBA, MCRIP1, MDH1B, MMP3, MRPL36, MRPL52, MRPL54, MTARC1, NAA10, NACA, NAP1L1, NBEAL1, NBPF26, NDUFA13, NDUFB11, NEBL, NEDD8-MDP1, NENF, NEURL2, NKX2-8, NME1-NME2, NME2, NOP53, NOPCHAP1, NPM1, NRM, NSA2, NTNG2, NWD1, ODC1, OLA1, OPRL1, PABPC1, PABPC4, PARD6A, PCBP2, PCGF2, PCLAF, PCSK5, PFDN4, PFDN5, PGLS, PIERCE1, PIK3IP1, POLR1D, PPFIA4, PPL, PPP1R3G, PROB1, PROCR, PRPS2, PRSS16, PRSS35, PRSS53, PTGFR, PTPRR, PTRHD1, RAB13, RABGGTB, RACK1, RBM3, RBM43, RERG, RGPD5, RGS10, RORA, RPL10, RPL10A, RPL11, RPL12, RPL13, RPL13A, RPL14, RPL15, RPL17, RPL18, RPL18A, RPL19, RPL21, RPL22, RPL22L1, RPL23, RPL23A, RPL24, RPL26, RPL27, RPL27A, RPL28, RPL29, RPL3, RPL30, RPL31, RPL32, RPL34, RPL35, RPL35A, RPL36, RPL36A, RPL37, RPL37A, RPL38, RPL39, RPL4, RPL41, RPL5, RPL6, RPL7, RPL7A, RPL8, RPL9, RPLP0, RPLP1, RPLP2, RPS10, RPS11, RPS12, RPS13, RPS14, RPS15, RPS15A, RPS16, RPS17, RPS18, RPS19, RPS2, RPS20, RPS21, RPS23, RPS24, RPS25, RPS26, RPS27, RPS27A, RPS28, RPS29, RPS3, RPS3A, RPS4X, RPS5, RPS6, RPS7, RPS8, RPS9, RPSA, SCAND3, SEC11A, SGCZ, SLC16A12, SLC25A3, SLC25A5, SLC25A6, SLC2A4RG, SMDT1, SNRPD2, SPATA31H1, SPTB, SSR4, ST13, STC2, SULT1A3, SYNGAP1, TAF10, TENM2, TKT, TMEM121B, TMEM160, TMEM256, TMEM97, TOMM20, TPPP, TPT1, TSPAN10, UBA52, UBE2V1, UQCR10, UQCRB, USF3, USP27X, WDR81, WDR83OS, YBX1, YBX3, ZC3H6, ZDBF2, ZFP3, ZNF177, ZNF235, ZNF345, ZNF621

Column: oncotarget-08-114856-s002.xlsx-MDA-MB-231-Unnamed_10
Caption: PP242 alone (Supplementary Figure 3). Genes transcriptionally deregulated in each condition are listed in **Supplementary Table 1**
Genes (85): ACAP1, ACVR1C, ATOX1, ATP5F1E, BORCS8, BRI3, CAVIN4, CFAP96, CHCHD1, CLMB, CMC4, COTL1, COX17, COX8A, COXFA4L3, CTXN1, CYP27C1, DEPP1, DNAH11, DPH3, DPM3, EIF4EBP1, EPHB3, FANK1, GCHFR, GFRA1, GJB3, GPR146, GPR160, GPX1, GPX4, IER3IP1, INHA, KCTD16, KDM7A, KRT86, LAMTOR2, MALL, METRNL, MIEN1, MIF, MMP3, MPC1, MXI1, NBDY, NEBL, NICN1, NICOL1, NINJ2, NUDT18, OPRL1, OST4, PCDH1, PCDHGC3, PHPT1, POLE4, POLR2L, PPAN-P2RY11, PPFIA4, PPP2R2C, PRR7, PRSS35, PRSS53, RBM11, RNF7, ROMO1, RORA, RPS21, RPS28, SAMD10, SDHAF3, SH3BGRL3, SLC16A12, SMIM11, SMIM20, TAGLN3, TAX1BP3, TMEM167A, TMEM258, TOMM7, UBL5, UQCR11, UQCRQ, VMA21, ZNF177

Column: oncotarget-08-114856-s002.xlsx-MDA-MB-231-Unnamed_19
Caption: PP242 alone (Supplementary Figure 3). Genes transcriptionally deregulated in each condition are listed in **Supplementary Table 1**
Genes (128): AHCY, ATP5MC2, BTF3, C19orf33, C6orf120, CD68, CHP1, COX5A, CRTAP, DUSP28, EEF1A1, EEF1A2, EEF1B2, EEF1D, EEF1G, EIF3F, EIF3H, EIF3L, ERGIC3, FAU, GAPDH, GPR146, HSPA8, MICOS10-NBL1, NACA, NEURL2, NME2, NOPCHAP1, NSA2, PABPC1, PCLAF, PEDS1-UBE2V1, PFDN5, PIK3IP1, POC1B-GALNT4, PUS10, RAB13, RACK1, RGS10, RPL10, RPL10A, RPL11, RPL12, RPL13, RPL13A, RPL14, RPL15, RPL17, RPL18, RPL18A, RPL19, RPL21, RPL22, RPL22L1, RPL23, RPL23A, RPL24, RPL26, RPL27, RPL27A, RPL28, RPL29, RPL3, RPL30, RPL31, RPL32, RPL34, RPL35, RPL35A, RPL36, RPL36A, RPL37, RPL37A, RPL38, RPL39, RPL4, RPL5, RPL6, RPL7, RPL7A, RPL8, RPL9, RPLP0, RPLP1, RPLP2, RPS10, RPS11, RPS12, RPS13, RPS14, RPS15, RPS15A, RPS16, RPS17, RPS18, RPS19, RPS2, RPS20, RPS21, RPS23, RPS24, RPS25, RPS26, RPS27, RPS27A, RPS28, RPS29, RPS3, RPS3A, RPS4X, RPS5, RPS6, RPS7, RPS8, RPS9, RPSA, SLC25A5, SLC25A6, SNRPD2, SPANXA1, SSR4, TNFRSF6B, TOMM20, TPT1, UBA52, YBX1, YBX3, ZNF763

Column: oncotarget-08-114856.nxml--Gene
Caption: ITGB3SNAILVIMECADHNCADHYBX1HIFaMycMXD1CCND3GAPDHCCDN1MXI1FLCNFNIP1Arrdc3IRF9ADIRFPTGS2DLL1BMP2Actin
Genes (15): ADIRF, BMP2, CCND3, DLL1, FLCN, FNIP1, GAPDH, IRF9, ITGB3, MXD1, MXI1, PTGS2, SNAI1, VIM, YBX1
